Paper: PMC3848490
Source: Rummagene, which extracts columns of genes from supplementary tables. Genes are given as human symbols even where the study used another organism, and not in the table's order.

Column: 1471-2164-14-627.nxml--Host_gene_of_splice_site_SNP
Caption: The 8 variants prioritised for further analysis using this pipeline are shown in Table **1**  The 8 splice site SNPs prioritised for further analysis after following the bioinformatic pipeline set outGSDMBTSFMGCKRDLDFGFR1OPSTAT2ATXN2LCLEC2D
Genes (8): DLD GSDMB STAT2 CLEC2D GCKR TSFM CEP43 ATXN2L
